Paper: PMC8263409
Gene lists read by software from the paper's tables and supplementary files (Rummagene). Names were converted to human gene symbols, whatever the organism studied; row order is not kept.

Column: 439_2021_Article_2302.nxml--Clinical_severity
Caption: Both HSP47 and FKBP65 have a KDEL-like domain (Table **2**)  KDEL motif-containing proteins implicated in collagen biosynthesisHSP47HSPA5 / BIPLEPREL1LEPREL2PDIA1FKBP65LEPRE1GRP94PDIA2PDIA4PDIA5PDIA6
Genes (17): CCDC134, CREB3L1, CRTAP, FKBP10, IFITM5, KDELR2, MBTPS2, MESD, P3H1, PLS3, PPIB, SERPINF1, SERPINH1, SPARC, TENT5A, TMEM38B, WNT1

Column: 439_2021_Article_2302.nxml--Gene
Caption: Both HSP47 and FKBP65 have a KDEL-like domain (Table **2**)  KDEL motif-containing proteins implicated in collagen biosynthesisHSP47HSPA5 / BIPLEPREL1LEPREL2PDIA1FKBP65LEPRE1GRP94PDIA2PDIA4PDIA5PDIA6
Genes (10): FKBP10, HSP90B1, HSPA5, P3H1, P3H2, P3H3, PDIA4, PDIA5, PDIA6, SERPINH1

Column: 439_2021_Article_2302.nxml--Protein
Caption: Both HSP47 and FKBP65 have a KDEL-like domain (Table **2**)  KDEL motif-containing proteins implicated in collagen biosynthesisHSP47HSPA5 / BIPLEPREL1LEPREL2PDIA1FKBP65LEPRE1GRP94PDIA2PDIA4PDIA5PDIA6
Genes (11): FKBP10, HSP90B1, P3H1, P3H2, P3H3, P4HB, PDIA2, PDIA4, PDIA5, PDIA6, SERPINH1
